Paper: PMC11818209
Source: Rummagene, which extracts columns of genes from supplementary tables. Genes are given as human symbols even where the study used another organism, and not in the table's order.

Column: materials-18-00596.nxml-Table_3-Sample; materials-18-00596.nxml-Table_5-Sample; materials-18-00596.nxml-Table_8-Sample; materials-18-00596.nxml-Table_9-Sample; materials-18-00596.nxml-Table_10-Sample
Genes (5): KRT7, KRT1, KRT3, KRT4, KRT5
